Paper: PMC11153616
Source: Rummagene, which extracts columns of genes from supplementary tables. Genes are given as human symbols even where the study used another organism, and not in the table's order.

Column: 41431_2024_1573_MOESM2_ESM.docx-0-Gene
Genes (8): CCDC91, ERAP2, TRAIP, OTP, CELSR3, CD180, OVCH2, RIOK2

Column: 41431_2024_1573_MOESM3_ESM.xlsx-Sheet1-Unnamed_7
Genes (612): PTPRQ, GAS2L3, EP400, CIT, NOC4L, SLC2A3, CFAP54, KERA, RPS26, KRT81, H1-7, SCN8A, OR8S1, BEST3, ART4, GLI1, SRGAP1, METAP2, NUAK1, APOF, E2F7, WASHC3, XPOT, PITPNM2, KICS2, LRRIQ1, POP5, AVIL, KRT6A, DNAI7, CLEC2D, KANSL2, NCAPD2, SCARB1, TPI1, IPO8, CCER1, ARF3, SLCO1C1, CD9, OR6C65, MLEC, ERP29, USP44, OR6C70, COL2A1, TAS2R20, TMTC3, CCDC38, PDE3A, ATXN2, ITPR2, PRH1, SCYL2, EEF1AKMT3, PRB2, APPL2, KRR1, ANP32D, FBRSL1, NXPH4, GRIP1, DENND5B, PARP11, DNAH10, MLXIP, PZP, RBMS2, ST8SIA1, TAS2R7, CLIP1, SLC39A5, RLIG1, LMNTD1, ACSM4, CCDC60, SHMT2, PSMD9, VPS29, PLEKHG6, DPY19L2, TMEM106C, TMPRSS12, ITGA7, A2M, ZDHHC17, FBXW8, KRT85, PHC1, TIMELESS, SLC38A1, EMG1, CPM, ANO2, RASSF3, GOLGA3, CSAD, ZNF268, KDM5A, RASSF8, P2RX2, ZNF385A, PRR4, MANSC4, LRCOL1, ATP23, STK38L, RND1, MYBPC1, SLC6A15, ADCY6, KRT77, GLIPR1L1, DYRK4, YAF2, DRC2, IQSEC3, PRH2, WNK1, TMEM132B, GPR19, LUM, PLEKHG7, MYO1A, TNFRSF1A, TAS2R50, DIP2B, P3H3, SLCO1B3, SCAF11, ANHX, CACNB3, WSCD2, UTP20, NAA25, KRT18, KCTD10, TMED2, NAV3, RESF1, KRT80, OAS2, FOXN4, LRRK2, BIN2, CMAS, CACNA1C, HNF1A, TMEM116, GPR84, USP30, KMT2D, DCTN2, ETNK1, TUBA1C, SLC6A12, SBNO1, KRT73, CACNA2D4, LRRC23, ARHGAP9, MAGOHB, SLC5A8, ABCC9, OVCH1, OR10A7, BTG1, KLRB1, RFX4, FAM186B, VEZT, DERA, USP5, TSPAN19, NCOR2, UBC, ANKRD33, CUX2, TIGAR, DDX23, PTPRB, DRC10, DDX51, AACS, TMCC3, ATF7IP, FGD6, CNTN1, ABTB3, HCAR2, NTS, ZFC3H1, TMEM119, RASAL1, RHNO1, MAPKAPK5, SAXO6, PTPRO, SH2B3, DENR, PDZRN4, OR6C1, TCP11L2, CFAP251, LETMD1, KCNA5, NCKAP5L, USP15, ZNF140, SFSWAP, AICDA, GCN1, KRT1, CLEC4E, CLEC12B, TESPA1, B4GALNT3, SPPL3, ABCB9, MYO1H, ARHGEF25, PRICKLE1, RAB35, SLC16A7, KRT71, HECTD4, GNS, CCDC184, CLEC7A, TRPV4, SRRM4, VSIG10, RPH3A, GLIPR1L2, TXNRD1, POLR3B, RIMKLB, NTF3, CHFR, INTS13, TAOK3, PAH, DDIT3, AKAP3, TMEM132C, KLRD1, TAS2R14, SLCO1B1, KRT7, IRAK4, BCL2L14, PPP1R1A, HOXC8, GOLT1B, LAG3, TMEM233, ATN1, CLEC9A, HELB, RBM19, OR10AD1, NACA, TMEM132D, GUCY2C, ACAD10, LRRC10, FGF23, TUBA1B, NUP107, PPHLN1, GAPDH, KRT76, TSPAN8, DCP1B, TPH2, C12orf56, TRAFD1, FAR2, DUSP6, GYS2, M6PR, ATXN7L3B, CELA1, CKAP4, DDX11, KLRF1, TAS2R43, PDE6H, BCL7A, FRS2, HOXC9, CERS5, SLC15A4, HPD, ACRBP, ERP27, CORO1C, KRT5, OR6C68, CCND2, SLC11A2, HIGD1C, PXMP2, MPHOSPH9, LGR5, P2RX4, STYK1, GXYLT1, OTOGL, RNFT2, AGAP2, OR6C4, LALBA, HCAR3, CLEC4A, P2RX7, OR6C76, FGF6, TAPBPL, PLEKHA5, KLRF2, ERC1, ISCU, RBP5, NRIP2, SMCO2, FGD4, VAMP1, PARPBP, CD27, TAS2R10, ACADS, CDKN1B, PRMT8, HSP90B1, CD163, B3GNT4, KRT6C, C1R, PCED1B, GNB3, PRIM1, PHLDA1, PA2G4, SSH1, OR2AP1, OAS3, SVOP, MON2, GDF3, KRT2, PRB3, STAC3, KCNA6, EID3, SPRYD3, KRT83, ZC3H11D, NOP2, GSG1, DHX37, IRAG2, ALG10, A2ML1, TAS2R42, ITGA5, ALG10B, KCNA1, MUC19, HOXC4, HOXC10, LRRC43, ARHGDIB, TAS2R13, MLF2, PWP1, KLRC2, POLE, TMBIM4, KRT79, EEA1, KRT82, PPFIBP1, STRAP, WIF1, CALCOCO1, FAM234B, CAMKK2, METTL25, PYM1, STAB2, CPNE8, CLEC4D, DDX47, GLT8D2, RHOF, WASHC4, ANO6, CFAP73, APAF1, PPTC7, BORCS5, KIF21A, DDX54, BCAT1, LRP6, TSPAN11, KLRC4, FZD10, PRB1, SART3, MCRS1, MTRFR, SELPLG, CDK17, SLC8B1, PIP4K2C, KRT75, AMDHD1, SLC2A14, MMP17, RECQL, PGAM5, TMEM120B, CAND1, PTGES3, RAB21, PLBD1, TBC1D30, COPS7A, TAS2R19, SUOX, AQP2, UQCC6, LDHB, CD69, YBX3, CEP83, C12orf43, REP15, ANKS1B, MED13L, ADGRD1, DGKA, PUS1, PTPN6, CD163L1, GNPTAB, PAWR, NR4A1, OR6C6, ATP6V0A2, MUCL1, TBC1D15, KRT72, GALNT6, TUBA1A, KRT78, PKP2, KLRC3, CAPRIN2, TAS2R8, ANO4, LYLDT1, KIF5A, ZNF605, SCNN1A, UNC119B, OASL, MGP, APOBEC1, ZNF705A, SPRYD4, PHETA1, ACSS3, SINHCAF, NEMP1, ADAMTS20, OAS1, COQ5, RERG, NOPCHAP1, SMARCC2, VPS33A, EIF4B, NECAP1, TAS2R9, ACACB, FAM90A1, CLEC12A, HNRNPA1, ANKRD52, PIK3C2G, KRT4, TSFM, HIP1R, GALNT8, KRT8, EMP1, SETD1B, KSR2, STAT6, LMBR1L, KRT84, KRT6B, CCDC77, PFKM, AAAS, IRAK3, AVPR1A, REDIC1, GPR162, SLC61A1, SLC38A4, SARNP, PAN2, CLEC1B, PDE1B, LRP1, KRAS, ANKLE2, DPPA3, GALNT9, CEP290, CLEC1A, MYRFL, KNTC1, SNRNP35, PTPRR, IKBIP, OGFOD2, PPP1R12A, ZNF740, PYROXD1, TAS2R31, PPFIA2, SLC15A5, CLEC2A, OLR1, ZNF384, NCKAP1L, PRPF40B, FOXM1, TULP3, BICD1, ORAI1, KLRG1, UBE3B, ULK1, WNT10B, SMIM10L1, CRADD, STX2, GRIN2B, VWF, VDR, ERGIC2, DBX2, MBD6, ZNF10, LTBR, BRI3BP, KRT86, MVK, TAS2R30, NT5DC3, NOS1, MANSC1, ESPL1, KLRC1, GLT1D1, RILPL1, PRB4, SNRPF, MMP19, KRT3, CD4, PMEL, MMAB, C12orf42, KRT74, PLXNC1, CDK2, ASIC1, C2CD5, TAS2R46, PXN, TPCN1, CRACR2A, ARID2, HOXC11, MYG1, NAP1L1, NELL2, CRY1, CHD4, CPSF6, GPRC5A, LPAR5, HAL, AEBP2, WSB2, CHPT1, FBXO21, FAM186A, TMTC1, RAPGEF3, R3HDM2, RIMBP2, BHLHE41, CNOT2, TDG
